Paper: PMC12649453
Source: Rummagene, which extracts columns of genes from supplementary tables. Genes are given as human symbols even where the study used another organism, and not in the table's order.

Column: animals-15-03271.nxml-Table_2-Genes
Genes (8): ACTB, TCF3, ID3, ID1, BMPR2, RBX1, SMAD7, NFIL3
